Paper: PMC5102360
Gene lists read by software from the paper's tables and supplementary files (Rummagene). Names were converted to human gene symbols, whatever the organism studied; row order is not kept.

Column: pone.0166255.s004.docx-0-Gene
Caption: conducted as described previously [9]. mRNA expression was examined for the genes described in **S1 Table**  qPCR primer sequences.(DOCX)  Click here for additional data file
Genes (5): HMOX1, ATP5F1B, CXCL8, RPL13A, RNASE7
